Paper: PMC7580003 (part 2 of 2)
Gene lists read by software from the paper's tables and supplementary files (Rummagene). Names were converted to human gene symbols, whatever the organism studied; row order is not kept.

Column: 13073_2020_788_MOESM6_ESM.xlsx-Table_S5-Unnamed_3
Caption: Pancreatic Cancers, and (3) in response to Wnt inhibition in our system. Among the 148**6**  Additional file 6: Table S5. Influence of Wnt inhibition on the co-expression of lncRNA-PCG pairs
Genes (1189): AADAC ABCF1 ABHD12 ABTB1 ACACB ACAD9 ACER2 ACLY ACOT1 ACOT13 ACSS1 ACSS2 ACTR10 ACTR3 ADAM15 ADAMTSL4 ADGRF4 ADRM1 ADSS1 AGRN AHNAK2 AKR1B15 AKT1 AKT1S1 AKTIP ALDH2 ALDH3B1 ALKBH2 ANGPTL4 ANKRD11 ANKRD13D ANKRD27 ANKRD35 ANKRD36 ANKRD36C ANO9 ANXA11 ANXA2R AP2A1 AP2B1 AP4E1 APMAP APOD APOM ARFGEF2 ARHGAP19 ARHGAP27 ARHGAP40 ARHGEF17 ARHGEF19 ARL17A ARL2 ARL4D ARL5B ARL6IP1 ARL8B ARNT ARSA ASAH2 ASAH2B ASB13 ASB4 ASL ASPHD2 ATAD3B ATAD3C ATF2 ATF6B ATMIN ATN1 ATP13A3 ATP23 ATP2B1 ATP5IF1 ATP5PO ATP7B ATPSCKMT ATRAID ATXN7L3B AUP1 AURKAIP1 AZIN1 B3GALT6 B3GAT3 B4GALT6 BACC1 BACE2 BAD BAG4 BAG6 BAIAP2 BAIAP3 BAMBI BAZ2B BBS1 BCAR3 BCAS4 BCL2L1 BDH2 BEAN1 BECN1 BET1L BEX3 BEX5 BICD1 BIRC3 BIRC5 BMERB1 BMP4 BPTF BRCA1 BRD3 BRD7 BRK1 BSG BTN2A1 BTN2A2 BTN3A1 BTN3A2 BTN3A3 C17orf58 C19orf44 C1orf159 C1orf50 C2CD4D C2orf42 C3orf18 C3orf52 C4BPA C5orf34 C6orf62 CA12 CABLES2 CAD CALM1 CAMLG CAPN5 CAPN7 CAPRIN2 CAPS2 CARMIL3 CAST CBR1 CBR3 CBY1 CCDC154 CCDC17 CCDC50 CCDC71L CCDC88B CCDC93 CCDC9B CCHCR1 CCL28 CCM2 CCNC CCNO CCP110 CCR1 CCRL2 CCS CCT8 CD302 CD46 CD55 CD58 CDA CDC34 CDC42 CDC42BPG CDC42EP5 CDCA4 CDIPT CDK10 CDK11B CDKN2B CDON CENPE CENPN CENPX CEP89 CEP97 CFAP119 CFAP251 CFAP276 CFAP298 CFAP70 CFAP96 CFAP97 CGB5 CGB7 CHD1L CHKB CHMP1A CHMP4B CIAO1 CIMAP1B CISD2 CKAP2 CKB CKMT2 CKS2 CLBA1 CLCF1 CLCN6 CLCN7 CLDN10 CLDN15 CLDN3 CLDN4 CLIP3 CMPK1 CNNM3 CNOT2 CNOT9 CNP CNTNAP1 CNTROB COA8 COL28A1 COPG2 COPS3 COQ3 COQ5 COX16 COX20 COX5B COX6A1 CPLANE2 CPLX1 CPNE1 CPSF1 CPT1B CPTP CRCP CREB3L4 CRELD1 CROT CRTC2 CSE1L CSGALNACT2 CSTL1 CTBP1 CTC1 CTHRC1 CTNS CTSF CTU2 CYBA CYP27A1 CYP27B1 CYP27C1 CYP2D6 CYP4X1 CYREN DAP3 DBF4B DBN1 DBNDD1 DCAKD DCST2 DDHD2 DDOST DDR1 DDRGK1 DDX11 DDX17 DDX18 DEF8 DENND5B DGCR2 DGCR6 DGKQ DHFR DHODH DHX16 DHX58 DHX8 DMAC2L DNAAF9 DNAJC25 DNAJC3 DNAJC9 DNALI1 DNMBP DOC2A DOCK3 DOK3 DOP1B DRC4 DUSP4 DYNC1I2 DYRK4 DZIP1 E2F1 EBPL ECD ECI1 EEF1AKMT3 EFNB2 EHD1 EI24 EIF4B EIF4H EIF6 ELF3 ELP2 EMG1 ENDOD1 ENPP5 ENTPD3 ENTPD6 ENTREP3 EOLA1 EPB41L1 EPHA10 EPHA2 EPHB4 EPS15 EPS8L2 ERAP1 ERAP2 ERCC3 ERI1 ERMAP ERP27 ESRP1 ESS2 ETFB ETFBKMT ETS1 ETV4 EVA1A EXO5 EXOC3 EZH1 F2RL1 F3 FAAH FAAP24 FAHD2B FAM149B1 FAM167A FAM168A FAM174C FAM20C FAM227A FAM43A FAM89A FAM8A1 FANCA FANCD2 FASTKD4 FBXL2 FDPS FGFRL1 FHIP1B FIS1 FITM2 FKBP10 FKBP1A FKBP2 FKBP7 FKBPL FKRP FLCN FLII FLOT1 FLYWCH1 FLYWCH2 FMO5 FNDC10 FOXQ1 FRAT1 FRMD8 FUZ GABPA GABPB2 GAD1 GAK GALC GALNS GALNT3 GALNT4 GARIN1A GATAD1 GATC GBA1 GCC2 GCLC GCLM GCSH GDPD3 GFM1 GFOD2 GGA3 GHRL GINM1 GLDN GLIPR1 GMPR GNB5 GNPTG GON4L GPBP1L1 GPR107 GPR173 GPR180 GPR65 GPRASP1 GPT GTF2F2 GTPBP1 GTPBP4 GUSB GVQW3 GZF1 H1-2 H2AC6 H2AJ HAT1 HAX1 HCN3 HDAC10 HDAC5 HEATR1 HECTD4 HEMK1 HERC1 HES4 HEXIM1 HFE HIF1AN HIRIP3 HLA-A HLA-B HLA-C HLA-E HLA-F HM13 HMCES HMGN4 HNRNPA1L2 HOXA2 HOXA3 HOXA5 HOXA6 HOXA9 HOXB3 HOXB6 HOXB7 HOXB9 HOXC8 HOXC9 HPS4 HRAS HSD3B7 HSPA4L HYI IDS IFITM1 IFITM2 IFITM3 IFNE IFT22 IFT88 IGFL2 IGHMBP2 IGSF5 IL15 IMPDH1 INF2 INO80B INO80E INPP4B INSIG2 INTS11 IPO8 IRF2BP1 IRF7 ISG15 ITGA1 ITGA2 ITGB1 ITGB2 ITGB6 ITPA IVD IWS1 JAG2 JOSD1 JUP KAT8 KATNA1 KAZALD1 KCNAB3 KCNE3 KCNJ11 KCNMB4 KCTD14 KCTD15 KCTD21 KCTD7 KDM5C KIAA0319 KIAA0930 KIF20B KIF22 KIFC2 KLC1 KLC2 KLF7 KLF8 KLHL27 KLHL31 KLHL42 KLK11 KLK5 KLK7 KLLN KLRC2 KNSTRN KPNA2 KRR1 KRT23 KRT7 KRT81 KRT86 KRTCAP3 L2HGDH L3MBTL2 LAMA5 LAPTM4A LARP4B LATS1 LCAT LCN12 LEFTY1 LGALS3 LGALS8 LHFPL2 LIAT1 LIMD1 LIMS1 LLGL2 LMBR1L LMF1 LMF2 LMNTD2 LNX1 LPCAT3 LRP11 LRRC39 LRRC56 LRRC69 LSM1 LTA4H LTBP3 LXN LY6G5B LY6G5C LY6G6C LY75 LYSMD2 LYZ LZTS3 MACC1 MAD1L1 MAEA MANBA MAP2 MAPK12 MAPK13 MAPK14 MAPK15 MAPK3 MAPKAPK3 MAPRE1 MARCHF2 MARCHF7 MARCHF9 MARK3 MARS2 MAST2 MATN3 MC1R MCIDAS MCM6 MED25 MED6 MED8 MELTF METAP1D METTL1 METTL14 METTL21A METTL27 METTL2B MFSD1 MICA MIDN MLF1 MLST8 MLX MMEL1 MMP24 MOB2 MOB4 MOGS MRE11 MRPL14 MRPL21 MRPL35 MRPL39 MRPL42 MRPL48 MRPS16 MRPS25 MRPS7 MTCL1 MTHFR MTREX MTRF1L MUC1 MUC20 MUC4 MUL1 MVB12A MVP MYL12A MYL5 MYL6B MYO1F MYO7B MYOM1 NAGA NAGLU NAIF1 NANP NAP1L5 NAPB NAPRT NAV1 NAXE NBN NBR1 NCR3LG1 NDE1 NDUFA6 NDUFAF8 NDUFB11 NDUFB8 NDUFB9 NDUFC2 NDUFS8 NEK3 NEK5 NET1 NFATC3 NIF3L1 NIM1K NINJ2 NINL NMNAT1 NMT1 NNT NOAZFP NOMO1 NPIPA1 NQO2 NRBP1 NRDC NSFL1C NSMCE4A NSUN4 NSUN6 NT5C NT5C3B NTAN1 NTSR1 NUCB2 NUDT13 NUDT14 NUP153 NUP43 NUP85 NXPE3 NXPH4 NXT1 ODF2 OSBP2 OSBPL2 OSBPL9 OSER1 OXLD1 P3H1 P3H4 P4HA1 PAAF1 PACS1 PACS2 PAIP1 PAQR5 PATL2 PAX8 PAXBP1 PCGF3 PCK2 PCMT1 PCP4 PCYOX1 PCYT1A PDCD5 PDIA4 PDK2 PDZK1IP1 PEBP1 PELI3 PEX1 PEX12 PGS1 PHACTR4 PHETA2 PHLDA1 PHRF1 PIAS3 PIEZO1 PIGZ PIK3CD PIK3R3 PINK1 PKD1 PKP3 PLA2R1 PLCB3 PLCD3 PLCL1 PLD6 PLEC PLEKHA3 PLEKHB1 PLEKHM1 PLEKHN1 PLPP1 PLXNA2 PNKP POC1B POLR1A POLR1B POLR2I POLR3H PON2 POP5 POU5F1 PPFIA1 PPIH PPIL3 PPM1G PPP1R13B PPP1R14B PPP1R18 PPP1R26 PPP2R5C PRDX5 PRKAB1 PRKAB2 PRKACA PRKAG1 PRKAR2B PRKG2 PRKRA PRMT7 PROC PROCR PRODH PRPF6 PRR7 PRRT3 PRSS22 PRSS36 PRSS53 PRSS8 PRTFDC1 PRXL2A PRXL2B PSD4 PSMC3IP PSMG1 PSORS1C1 PTDSS2 PTGFRN PTK2 PTOV1 PTPN12 PTPRB PUF60 PURB PUS3 PUSL1 PXDC1 PYCR2 RAB1B RAB3IP RAB5B RAB6A RABGEF1 RABL2A RAD51C RAET1E RAET1G RAP2C RARA RASGRF2 RASGRP3 RBL2 RBM48 RBSN RCE1 RDH5 RETREG3 REV3L RFC4 RFTN2 RGS17 RHBDD1 RHEBL1 RHOF RHOG RIN1 RIT1 RNASEH2B RNASEH2C RNF10 RNF157 RNF166 RNF223 RNF39 RNF40 RNF5 RNH1 RNPEP RPA3 RPL14 RPLP0 RPP21 RPS15A RPS25 RPS26 RPS28 RPS5 RPS6KA4 RPS7 RRAD RRAGB RRM2B RTCA RTL8A RUSC1 RWDD2B RWDD3 S100A10 SACK1H SAMD1 SAMD10 SANBR SASS6 SBF2 SCAF11 SCAF4 SCCPDH SCNN1D SCRIB SCRN2 SDCBP2 SDR39U1 SEC31B SECTM1 SELENOO SENP7 SERINC2 SERPINB1 SERPINB6 SERPINB9 SERPINF1 SERPINF2 SERTAD4 SETD4 SEZ6L2 SF3B1 SF3B2 SFTA2 SFXN3 SGMS1 SH2D3A SHC3 SHLD2 SHPK SHTN1 SIN3B SKA2 SKAP1 SKAP2 SKIC2 SLC12A2 SLC12A4 SLC16A1 SLC1A5 SLC25A12 SLC25A17 SLC25A19 SLC25A30 SLC25A39 SLC27A1 SLC2A9 SLC35A3 SLC35E2B SLC35F5 SLC37A4 SLC38A10 SLC38A5 SLC39A11 SLC39A4 SLC39A6 SLC4A11 SLC52A2 SLC52A3 SLC5A6 SLC60A2 SLC7A6 SLX9 SMDT1 SMG5 SMIM10 SMUG1 SNAI3 SNAPC1 SNPH SNRNP200 SNRNP70 SNX11 SNX17 SNX19 SOS2 SPAG1 SPATA2L SPIRE2 SPPL2A SPRYD7 SREBF2 SRPK2 SRRD SSPN SSR3 SSU72 STAU1 STIL STK24 STN1 STRN4 STX4 SUMF1 SUN2 SUOX SUPT4H1 SVBP SVIL SYT11 SYT17 TANGO6 TATDN2 TATDN3 TAX1BP3 TBC1D16 TBC1D17 TBCB TBK1 TBX6 TCEAL9 TCF19 TCF25 TCIRG1 TDP2 TEF TENT5A TEX264 TFB1M TGFB1I1 THAP8 THBS1 THBS3 THEM4 THEM6 THNSL1 THSD1 THUMPD3 TIAM2 TIMCC TIMM13 TIMM17A TIMP2 TLCD2 TLCD4 TM4SF1 TMC5 TMEM106A TMEM116 TMEM120B TMEM127 TMEM140 TMEM143 TMEM167A TMEM223 TMEM248 TMEM37 TMEM38A TMEM44 TMEM60 TMEM63A TMEM63B TMEM69 TMEM80 TMPO TNNT1 TNS2 TOMM22 TONSL TOP6BL TPPP TPST1 TPST2 TRABD TRAF3IP2 TRAF5 TRAPPC1 TRAPPC12 TRAPPC4 TRAPPC9 TRDMT1 TRIAP1 TRIM10 TRIM13 TRIM26 TRIM27 TRIM31 TRIM38 TRIM45 TRIM69 TRIP10 TRMT112 TRMT2A TRPT1 TSC2 TSEN54 TSFM TSKU TSNAXIP1 TSPAN14 TSPAN31 TSPYL2 TTC21B TTC31 TTC32 TTC9 TTF2 TTLL10 TTLL4 TUBA1B TUBA1C TUBB3 TUBG1 TUBG2 TUBGCP6 TYMP TYW1 TYW2 UBE2D3 UBE2I UBE2N UBQLN2 UBR5 UBXN4 UBXN7 UCP3 UFSP2 UGGT2 ULBP2 UNC93B1 UNG UQCC1 USP35 USP37 USP45 UTP4 UVSSA VAC14 VAMP2 VARS2 VAT1 VCPKMT VEGFB VHL VIM VKORC1 VKORC1L1 VPS28 VPS36 VPS53 VPS9D1 VSIG10 VSIG10L VWA7 WAC WBP1 WBP2NL WDFY2 WDR11 WDR24 WDR35 WDR37 WDR62 WDR74 WDR81 WDR91 WHR1 WLS WNK4 WSB1 WWC1 XPNPEP3 XPO1 XPOT XRCC3 XXYLT1 YEATS4 YIF1A YPEL3 YY1AP1 ZBED8 ZBTB14 ZBTB35 ZBTB45 ZC3H3 ZDHHC11 ZDHHC24 ZFAND5 ZFP57 ZFP69 ZFYVE16 ZFYVE21 ZMYND12 ZNF112 ZNF155 ZNF223 ZNF224 ZNF233 ZNF260 ZNF276 ZNF282 ZNF311 ZNF322 ZNF324B ZNF337 ZNF350 ZNF385C ZNF414 ZNF432 ZNF446 ZNF473 ZNF480 ZNF497 ZNF514 ZNF529 ZNF577 ZNF585B ZNF613 ZNF615 ZNF619 ZNF623 ZNF646 ZNF649 ZNF668 ZNF681 ZNF684 ZNF707 ZNF717 ZNF763 ZNF837 ZNF841 ZRSR2

Column: 13073_2020_788_MOESM6_ESM.xlsx-Table_S5-Unnamed_4
Caption: Pancreatic Cancers, and (3) in response to Wnt inhibition in our system. Among the 148**6**  Additional file 6: Table S5. Influence of Wnt inhibition on the co-expression of lncRNA-PCG pairs
Genes (1188): AADAC ABCF1 ABHD12 ABTB1 ACACB ACAD9 ACER2 ACLY ACOT1 ACOT13 ACSS1 ACSS2 ACTR10 ACTR3 ADAM15 ADAMTSL4 ADGRF4 ADRM1 ADSS1 AGRN AHNAK2 AKR1B15 AKT1 AKT1S1 AKTIP ALDH2 ALDH3B1 ALKBH2 ANGPTL4 ANKRD11 ANKRD13D ANKRD27 ANKRD35 ANKRD36 ANKRD36C ANO9 ANXA11 ANXA2R AP2A1 AP2B1 AP4E1 APMAP APOD APOM ARFGEF2 ARHGAP19 ARHGAP27 ARHGAP40 ARHGEF17 ARHGEF19 ARL17A ARL2 ARL4D ARL5B ARL6IP1 ARL8B ARNT ARSA ASAH2 ASAH2B ASB13 ASB4 ASL ASPHD2 ATAD3B ATAD3C ATF2 ATF6B ATMIN ATN1 ATP13A3 ATP23 ATP2B1 ATP5IF1 ATP5PO ATP7B ATPSCKMT ATRAID ATXN7L3B AUP1 AURKAIP1 AZIN1 B3GALT6 B3GAT3 B4GALT6 BACC1 BACE2 BAD BAG4 BAG6 BAIAP2 BAIAP3 BAMBI BAZ2B BBS1 BCAR3 BCAS4 BCL2L1 BDH2 BEAN1 BECN1 BET1L BEX3 BEX5 BICD1 BIRC3 BIRC5 BMERB1 BMP4 BPTF BRCA1 BRD3 BRD7 BRK1 BSG BTN2A1 BTN2A2 BTN3A1 BTN3A2 BTN3A3 C17orf58 C19orf44 C1orf159 C1orf50 C2CD4D C2orf42 C3orf18 C3orf52 C4BPA C5orf34 C6orf62 CA12 CABLES2 CAD CALM1 CAMLG CAPN5 CAPN7 CAPRIN2 CAPS2 CARMIL3 CAST CBR1 CBR3 CBY1 CCDC154 CCDC17 CCDC50 CCDC7 CCDC71L CCDC88B CCDC93 CCDC9B CCHCR1 CCL28 CCM2 CCNC CCNO CCP110 CCR1 CCRL2 CCS CCT8 CD302 CD46 CD55 CD58 CDA CDC34 CDC42 CDC42BPG CDC42EP5 CDCA4 CDIPT CDK10 CDK11B CDKN2B CDON CENPE CENPN CEP89 CEP97 CFAP119 CFAP251 CFAP276 CFAP298 CFAP70 CFAP96 CFAP97 CGB5 CGB7 CHD1L CHKB CHMP1A CHMP4B CIAO1 CIMAP1B CISD2 CKAP2 CKB CKMT2 CKS2 CLBA1 CLCF1 CLCN6 CLCN7 CLDN10 CLDN15 CLDN3 CLDN4 CLIP3 CMPK1 CNNM3 CNOT2 CNOT9 CNP CNTNAP1 CNTROB COA8 COL28A1 COPG2 COPS3 COQ3 COQ5 COX16 COX20 COX5B COX6A1 CPLANE2 CPLX1 CPNE1 CPSF1 CPT1B CPTP CRCP CREB3L4 CRELD1 CROT CRTC2 CSE1L CSGALNACT2 CSTL1 CTBP1 CTC1 CTHRC1 CTNS CTSF CTU2 CYBA CYP27A1 CYP27B1 CYP27C1 CYP2D6 CYP4X1 CYREN DAP3 DBF4B DBN1 DBNDD1 DCAKD DCST2 DDHD2 DDOST DDR1 DDRGK1 DDX11 DDX17 DDX18 DEF8 DENND5B DGCR2 DGCR6 DGKQ DHFR DHODH DHX16 DHX58 DHX8 DMAC2L DNAAF9 DNAJC25 DNAJC3 DNAJC9 DNALI1 DNMBP DOC2A DOCK3 DOK3 DOP1B DRC4 DUSP4 DYNC1I2 DYRK4 DZIP1 E2F1 EBPL ECD ECI1 EEF1AKMT3 EFNB2 EHD1 EI24 EIF4B EIF4H EIF6 ELF3 ELP2 EMG1 ENDOD1 ENPP5 ENTPD3 ENTPD6 ENTREP3 EOLA1 EPB41L1 EPHA10 EPHA2 EPHB4 EPS15 EPS8L2 ERAP1 ERAP2 ERCC3 ERI1 ERMAP ERP27 ESRP1 ESS2 ETFB ETFBKMT ETS1 ETV4 EVA1A EXO5 EXOC3 EZH1 F2RL1 F3 FAAH FAAP24 FAHD2B FAM149B1 FAM167A FAM168A FAM174C FAM20C FAM227A FAM43A FAM89A FAM8A1 FANCA FANCD2 FASTKD4 FBXL2 FDPS FGFRL1 FHIP1B FIS1 FITM2 FKBP10 FKBP1A FKBP2 FKBP7 FKBPL FKRP FLCN FLII FLOT1 FLYWCH1 FLYWCH2 FMO5 FNDC10 FOXQ1 FRAT1 FRMD8 FUZ GABPA GABPB2 GAD1 GAK GALC GALNS GALNT3 GALNT4 GARIN1A GATAD1 GATC GBA1 GCC2 GCLC GCLM GCSH GDPD3 GFM1 GFOD2 GGA3 GHRL GINM1 GLDN GLIPR1 GMPR GNB5 GNPTG GON4L GPBP1L1 GPR107 GPR173 GPR180 GPR65 GPRASP1 GPT GTF2F2 GTPBP1 GTPBP4 GUSB GZF1 H1-2 H2AC6 H2AJ HAT1 HAX1 HCN3 HDAC10 HDAC5 HEATR1 HECTD4 HEMK1 HERC1 HES4 HEXIM1 HFE HIF1AN HIRIP3 HLA-A HLA-B HLA-C HLA-E HLA-F HM13 HMCES HMGN4 HNRNPA1L2 HOXA2 HOXA3 HOXA5 HOXA6 HOXA9 HOXB3 HOXB6 HOXB7 HOXB9 HOXC8 HOXC9 HPS4 HRAS HSD3B7 HSPA4L HYI IDS IFITM1 IFITM2 IFITM3 IFNE IFT22 IFT88 IGFL2 IGHMBP2 IGSF5 IL15 IMPDH1 INF2 INO80B INO80E INPP4B INSIG2 INTS11 IPO8 IRF2BP1 IRF7 ISG15 ITGA1 ITGA2 ITGB1 ITGB2 ITGB6 ITPA IVD IWS1 JAG2 JOSD1 JUP KAT8 KATNA1 KAZALD1 KCNAB3 KCNE3 KCNJ11 KCNMB4 KCTD14 KCTD15 KCTD21 KCTD7 KDM5C KIAA0319 KIAA0930 KIF20B KIF22 KIFC2 KLC1 KLC2 KLF7 KLF8 KLHL27 KLHL31 KLHL42 KLK11 KLK5 KLK7 KLLN KLRC2 KNSTRN KPNA2 KRR1 KRT23 KRT7 KRT81 KRT86 KRTCAP3 L2HGDH L3MBTL2 LAMA5 LAPTM4A LARP4B LATS1 LCAT LCN12 LEFTY1 LGALS3 LGALS8 LHFPL2 LIAT1 LIMD1 LIMS1 LLGL2 LMBR1L LMF1 LMF2 LMNTD2 LNX1 LPCAT3 LRP11 LRRC39 LRRC56 LRRC69 LSM1 LTA4H LTBP3 LXN LY6G5B LY6G5C LY6G6C LY75 LYSMD2 LYZ LZTS3 MACC1 MAD1L1 MAEA MANBA MAP2 MAPK12 MAPK13 MAPK14 MAPK15 MAPK3 MAPKAPK3 MAPRE1 MARK3 MARS2 MAST2 MATN3 MC1R MCIDAS MCM6 MED25 MED6 MED8 MELTF METAP1D METTL1 METTL14 METTL21A METTL27 METTL2B MFSD1 MICA MIDN MLF1 MLST8 MLX MMEL1 MMP24 MOB2 MOB4 MOGS MRE11 MRPL14 MRPL21 MRPL35 MRPL39 MRPL42 MRPL48 MRPS16 MRPS25 MRPS7 MTCL1 MTHFR MTREX MTRF1L MUC1 MUC20 MUC4 MUL1 MVB12A MVP MYL12A MYL5 MYL6B MYO1F MYO7B MYOM1 NAGA NAGLU NAIF1 NANP NAP1L5 NAPB NAPRT NAV1 NAXE NBN NBR1 NCR3LG1 NDE1 NDUFA6 NDUFAF8 NDUFB11 NDUFB8 NDUFB9 NDUFC2 NDUFS8 NEK3 NEK5 NET1 NFATC3 NIF3L1 NIM1K NINJ2 NINL NMNAT1 NMT1 NNT NOAZFP NOMO1 NOMO2 NPIPA1 NQO2 NRBP1 NRDC NSFL1C NSMCE4A NSUN4 NSUN6 NT5C NT5C3B NTAN1 NTSR1 NUCB2 NUDT13 NUDT14 NUP153 NUP43 NUP85 NXPE3 NXPH4 NXT1 ODF2 OSBP2 OSBPL2 OSBPL9 OSER1 OXLD1 P3H1 P3H4 P4HA1 PAAF1 PACS1 PACS2 PAIP1 PAQR5 PATL2 PAX8 PAXBP1 PCGF3 PCK2 PCMT1 PCP4 PCYOX1 PCYT1A PDCD5 PDIA4 PDK2 PDZK1IP1 PEBP1 PELI3 PEX1 PEX12 PGS1 PHACTR4 PHETA2 PHLDA1 PHRF1 PIAS3 PIEZO1 PIGZ PIK3CD PIK3R3 PINK1 PKD1 PKP3 PLA2R1 PLCB3 PLCD3 PLCL1 PLD6 PLEC PLEKHA3 PLEKHB1 PLEKHM1 PLEKHN1 PLPP1 PLXNA2 PNKP POC1B POLR1A POLR1B POLR2I POLR3H PON2 POP5 POU5F1 PPFIA1 PPIH PPIL3 PPM1G PPP1R13B PPP1R14B PPP1R18 PPP1R26 PPP2R5C PRDX5 PRKAB1 PRKAB2 PRKACA PRKAG1 PRKAR2B PRKG2 PRKRA PRMT7 PROC PROCR PRODH PRPF6 PRR7 PRRT3 PRSS22 PRSS36 PRSS53 PRSS8 PRTFDC1 PRXL2A PRXL2B PSD4 PSMC3IP PSMG1 PSORS1C1 PTDSS2 PTGFRN PTK2 PTOV1 PTPN12 PTPRB PUF60 PURB PUS3 PUSL1 PXDC1 PYCR2 RAB1B RAB3IP RAB5B RAB6A RABGEF1 RABL2A RAD51C RAET1E RAET1G RAP2C RARA RASGRF2 RASGRP3 RBL2 RBM48 RBSN RCE1 RDH5 RETREG3 REV3L RFC4 RFTN2 RGS17 RHBDD1 RHEBL1 RHOF RHOG RIN1 RIT1 RNASEH2B RNASEH2C RNF10 RNF157 RNF166 RNF223 RNF39 RNF40 RNF5 RNH1 RNPEP RPA3 RPL14 RPLP0 RPP21 RPS15A RPS25 RPS26 RPS28 RPS5 RPS6KA4 RPS7 RRAD RRAGB RRM2B RTCA RTL8A RUSC1 RWDD2B RWDD3 S100A10 SACK1H SAMD1 SAMD10 SANBR SASS6 SBF2 SCAF11 SCAF4 SCCPDH SCNN1D SCO2 SCRIB SCRN2 SDCBP2 SDR39U1 SEC31B SECTM1 SELENOO SENP7 SERINC2 SERPINB1 SERPINB6 SERPINB9 SERPINF1 SERPINF2 SERTAD4 SETD4 SEZ6L2 SF3B1 SF3B2 SFTA2 SFXN3 SGMS1 SH2D3A SHC3 SHLD2 SHPK SHTN1 SIN3B SKA2 SKAP1 SKAP2 SKIC2 SLC12A2 SLC12A4 SLC16A1 SLC1A5 SLC25A12 SLC25A17 SLC25A19 SLC25A30 SLC25A39 SLC27A1 SLC2A9 SLC35A3 SLC35E2B SLC35F5 SLC37A4 SLC38A10 SLC38A5 SLC39A11 SLC39A4 SLC39A6 SLC4A11 SLC52A2 SLC52A3 SLC5A6 SLC60A2 SLC7A6 SLX9 SMDT1 SMG5 SMIM10 SMUG1 SNAI3 SNAPC1 SNPH SNRNP200 SNRNP70 SNX11 SNX17 SNX19 SOS2 SPAG1 SPATA2L SPIRE2 SPPL2A SPRYD7 SREBF2 SRPK2 SRRD SSPN SSR3 SSU72 STAU1 STIL STK24 STN1 STRN4 STX4 SUMF1 SUN2 SUOX SUPT4H1 SVBP SVIL SYT11 SYT17 TANGO6 TATDN2 TATDN3 TAX1BP3 TBC1D16 TBC1D17 TBC1D7 TBCB TBK1 TBX6 TCEAL9 TCF19 TCF25 TCIRG1 TDP2 TEF TENT5A TEX264 TFB1M TGFB1I1 THAP8 THBS1 THBS3 THEM4 THEM6 THNSL1 THSD1 THUMPD3 TIAM2 TIMCC TIMM13 TIMM17A TIMP2 TLCD2 TLCD4 TM4SF1 TMC5 TMEM106A TMEM116 TMEM120B TMEM127 TMEM140 TMEM143 TMEM167A TMEM223 TMEM248 TMEM37 TMEM38A TMEM44 TMEM60 TMEM63A TMEM63B TMEM69 TMEM80 TMPO TNNT1 TNS2 TOMM22 TONSL TOP6BL TPPP TPST1 TPST2 TRABD TRAF3IP2 TRAF5 TRAPPC1 TRAPPC12 TRAPPC4 TRAPPC9 TRDMT1 TRIAP1 TRIM10 TRIM13 TRIM26 TRIM27 TRIM31 TRIM38 TRIM45 TRIM69 TRIP10 TRMT112 TRMT2A TRPT1 TSC2 TSEN54 TSFM TSKU TSNAXIP1 TSPAN14 TSPAN31 TSPYL2 TTC21B TTC31 TTC32 TTC9 TTF2 TTLL10 TTLL4 TUBA1B TUBA1C TUBB3 TUBG1 TUBG2 TUBGCP6 TYMP TYW1 TYW2 UBE2D3 UBE2I UBE2N UBQLN2 UBR5 UBXN4 UBXN7 UCP3 UFSP2 UGGT2 ULBP2 UNC93B1 UNG UQCC1 USP35 USP37 USP45 UTP4 UVSSA VAC14 VAMP2 VARS2 VAT1 VCPKMT VEGFB VHL VIM VKORC1 VKORC1L1 VPS28 VPS36 VPS53 VPS9D1 VSIG10 VSIG10L VWA7 WAC WBP1 WBP2NL WDFY2 WDR11 WDR24 WDR35 WDR37 WDR62 WDR74 WDR81 WDR91 WHR1 WLS WNK4 WSB1 WWC1 XPNPEP3 XPO1 XPOT XRCC3 XXYLT1 YEATS4 YIF1A YPEL3 YY1AP1 ZBED8 ZBTB14 ZBTB35 ZBTB45 ZC3H3 ZDHHC11 ZDHHC24 ZFAND5 ZFP57 ZFP69 ZFYVE16 ZFYVE21 ZMYND12 ZNF112 ZNF155 ZNF223 ZNF224 ZNF233 ZNF260 ZNF276 ZNF282 ZNF311 ZNF322 ZNF324B ZNF337 ZNF350 ZNF385C ZNF414 ZNF432 ZNF446 ZNF473 ZNF480 ZNF497 ZNF514 ZNF529 ZNF577 ZNF585B ZNF613 ZNF615 ZNF619 ZNF623 ZNF646 ZNF649 ZNF668 ZNF681 ZNF684 ZNF707 ZNF717 ZNF763 ZNF837 ZNF841 ZRSR2

Column: 13073_2020_788_MOESM8_ESM.xlsx-PCG_sgRNA_library-gene
Caption: using hCRISPRi-v2.1 algorithm [44]. Since some TSSs could not be uniquely targeted, in total **8**  Additional file 8: Table S7. sgRNA libraries used in CRISPRi screens
Genes (636): AAR2 ABCD4 ABHD11 ABHD16B ACACB ACAP3 ACKR5 ACTR1B ACVR1 ADAM15 ADAMTS6 ADAMTSL4 ADAP2 ADNP ADRM1 AFDN AGO2 ALG8 ALKBH6 ALOX12 AMN1 ANKMY1 ANKRD42 ANXA11 ANXA2R AP2B1 APC AQP2 AQP5 AQP6 ARAP1 ARFGAP2 ARHGAP5 ARHGEF17 ARHGEF5 ARID2 ARID4A ARL2BP ARL4D ARMC5 ARMH4 ARRDC3 ASCC3 ASF1B ASXL1 ATE1 ATG16L2 ATMIN ATP23 ATP5PO ATP6AP1 ATP6V0E2 ATXN1 ATXN7L3 AXIN1 B4GALT6 BACC1 BACE2 BAHCC1 BAIAP2 BAZ2B BCAM BCAN BHLHE40 BHLHE41 BICD1 BOLA2B BRMS1 BRPF3 BSG BST2 BTBD7 C1orf198 C2CD4D CA12 CAPN1 CAPRIN2 CCDC89 CCNL2 CCNO CCRL2 CD151 CD2AP CD44 CD63 CDC20 CDK10 CDKN2A CDPF1 CEACAM20 CEBPB CENATAC CEP170B CEP72 CFAP410 CGB7 CHMP4B CHPF2 CHRAC1 CIMAP1B CIMIP2A CKAP2 CKB CLCF1 CLDN20 CLDN9 CMTM8 CNN3 COASY COL14A1 COL18A1 COPS8 COQ7 CORO1A CPNE8 CRB3 CREB1 CREB3L4 CREBZF CRIM1 CRLS1 CROT CRTC2 CSNK1A1 CSRP1 CST3 CTBP1 CTNNB1 CTSD CTTN CUL1 CYREN DARS1 DDN DDOST DDTL DEPDC1 DHRS12 DHRS3 DHX35 DIO3 DMTF1 DNAJC3 DOCK3 DPH5 DPP3 DUSP28 DUSP5 DUSP6 DUSP8 DVL1 DYNC2I2 DYNLT2B EDEM1 EFCAB8 EFHD2 EHD1 EHMT1 EIF3J EIF4A2 EIF6 ELF3 ELK1 ELOVL1 EMG1 EMSY ENO4 ENPP4 EOLA1 EOLA2 EPHA2 EPHA4 EPS15 ERBIN ESRP1 ESRP2 EVA1B EXO5 F2R FAM111A FAM151B FAM174C FBXL22 FBXO5 FCAMR FCMR FGF3 FGGY FKBP2 FLVCR1 FOSL2 FOXA2 FOXD2 FOXE3 FOXF2 FOXJ1 FOXP1 FOXQ1 FRG2C FUT8 FXYD2 FZD4 FZD5 FZD6 GAD1 GALNT3 GALNT8 GARIN1A GAS2L2 GATA2 GCLC GCSAM GDI1 GET4 GGA3 GHRL GINS2 GJD3 GLIPR1L1 GNRH1 GPBAR1 GPBP1L1 GRK2 GSTT2B GTF3C2 GTPBP6 GZF1 H1-10 H2AC11 H2AC19 H2AJ H2BC11 H3C15 H4C15 H4C16 H4C8 HAL HAS2 HERPUD1 HERPUD2 HES4 HEXA HNF4A HOXA2 HOXA9 HOXB2 HOXC11 HOXD3 HOXD8 HSD17B1 HYI ID2 ID3 IDI2 IDS IFITM3 IGF2BP3 IGFBP1 IHH IL17D IMMT INF2 INSIG1 INTS11 IRF2 IRF2BPL IRS1 ISG15 ISM1 ITGA3 ITGB2 JRK JTB KAT8 KAZALD1 KCNA7 KCNJ11 KCNK1 KCTD13 KHDRBS1 KIF23 KLC2 KLHDC7B KLK10 KLK11 KLK6 KLK7 KMT2E KPTN KRT12 KRT18 KRT8 KRT86 LAMP5 LARP6 LBX2 LEMD3 LENG8 LETM2 LHX1 LIF LIMS1 LIN7C LIN9 LIPT2 LMF1 LMNB2 LPP LRIF1 LRRC49 LY6E LY6H LYZ MAFG MAGEB17 MALT1 MAP3K2 MAP3K9 MAPK15 MAPKAPK5 MAZ MCIDAS MCPH1 MDM4 MED13 MED26 MEIS2 MFNG MIB2 MICA MICALL2 MID1IP1 MIF4GD MIOS MLIP MMADHC MNX1 MOCOS MOCS2 MORC2 MROH6 MRPL20 MRPL35 MRPS35 MRPS7 MTA1 MTX1 MUC17 MUC4 MVB12A MVD MVP MYEOV MYL12A MYL12B MYO18A MYO1G MZB1 NDUFV1 NECTIN1 NELFB NHSL1 NNT NOM1 NPPA NQO2 NR2C2 NR2F1 NRP1 NRSN2 NSD3 NTF4 NTSR1 NUDT13 NUDT19 NUDT4 NUP153 NUP50 NXF1 NXT1 ODC1 OR2A7 ORC2 OSER1 OSR2 OTUD6B OXR1 P2RY2 P4HA1 PAGR1 PANK1 PAPOLA PAXIP1 PCCA PCGF1 PCGF2 PCMTD1 PCNA PDCD6IP PDE9A PDK2 PDX1 PELI2 PEX26 PFKP PGBDF PGLS PHB2 PIGM PIK3R3 PKD1L1 PLA2G15 PLAAT2 PLBD1 PLCB3 PLS3 PLXNB2 PMEPA1 PNISR POLD3 POLR2A POLR2L POMZP3 PORCN POU2AF3 PPP1R14B PPP1R26 PPP1R3B PRDM16 PRKAB2 PRKG1 PROB1 PROZ PRR7 PRRT2 PRRT3 PRSS22 PRTFDC1 PRXL2B PSCA PSMA7 PSMB3 PSMG3 PTGES2 PTOV1 PXDC1 PYGB RAB11B RAB11FIP2 RAB13 RAB1B RAB42 RAB43 RAB6A RAI1 RALA RAP2A RAP2C RASGRF2 RASL10A RASSF5 RASSF7 RBPMS RDH16 RDH5 RFX5 RGS2 RGS6 RHOF RIPK2 RNASEH1 RNASEK RNF19A RNF32 RNPEPL1 RNPS1 RPL10 RPL14 RPS6 RRM2B RRN3 RSBN1L RUSC1 SACK1A SACK1H SAMD11 SAMD12 SAPCD1 SCAMP1 SCO2 SDC4 SDCBP2 SEMA5A SERTAD4 SETD1B SETD5 SGMS1 SH2D4B SH3BGRL2 SHCBP1 SIPA1L1 SIRT7 SIX1 SLC12A2 SLC16A1 SLC1A5 SLC20A1 SLC25A23 SLC25A6 SLC35A3 SLC39A1 SLC44A3 SLC4A11 SLC67A1 SLC71A1 SLCO4A1 SLFNL1 SLK SLMAP SLX1A SLX9 SMARCC2 SMARCE1 SMG1 SNTB1 SOCS3 SOD1 SOX21 SOX8 SP140L SP5 SPATA24 SPTAN1 SSPN ST3GAL1 ST3GAL4 STARD10 STIM1 STK3 STK32A STPG3 STT3B SUDS3 SUGT1 SYNE4 SYNJ1 TAF4 TAGLN2 TAOK3 TBC1D28 TEFM TEKTIP1 TET3 TFIP11 TGFBRAP1 THBS3 TINAGL1 TIPARP TLCD2 TM4SF1 TMC5 TMEM147 TMEM165 TMEM167B TMEM179B TMEM184A TMEM223 TMEM44 TMEM51 TMEM69 TMPO TNFRSF14 TNK2 TNRC18 TONSL TOR1AIP1 TOR1AIP2 TPD52L2 TPRG1 TPT1 TRAF7 TRIM37 TRIM39 TRMT61A TSLIG2 TSPAN4 TTC9 TTF2 TTLL10 TTLL2 TUBA1B TUFT1 TYMP UBD UBE2I UBTF UNC79 UPP2 USF2 USP2 USP34 USP43 UXT VAMP1 VIM VPS13B VPS28 VPS36 VPS9D1 VRTN VSIG10L WAC WARS2 WDR11 WDR81 YAP1 YEATS4 ZBED5 ZBTB11 ZBTB35 ZC3H12A ZCCHC9 ZEB1 ZMYND8 ZNF143 ZNF225 ZNF254 ZNF276 ZNF407 ZNF566 ZNF584 ZNF691 ZNF703 ZNF850 ZNFX1 ZYX

Column: 13073_2020_788_MOESM5_ESM.xlsx-Table_S4-Unnamed_3; 13073_2020_788_MOESM5_ESM.xlsx-Table_S4-Unnamed_4
Caption: Wnt-regulated lncRNAs were mapped to FANTOM**5**  Additional file 5: Table S4. Wnt-regulated lncRNA-PCG pairs linked by eQTL SNPs that colocalize with cancer GWAS loci
Genes (105): ABHD12 ACLY AP2B1 ARL4D ATRAID BMP4 BRCA1 CAD CBR1 CBR3 CBY1 CDKN2B CLDN3 CLDN4 CLEC2D CNP CYP27C1 CYP2D6 DDX17 DHX8 DMRTA1 DNAAF9 DOP1B ELP2 ENTPD3 ENTPD6 ERAP1 ERAP2 ERCC3 FAM227A FKBP10 GALC GALNT4 GTPBP1 HOXB3 IGHMBP2 IPO8 ITPA IWS1 JOSD1 JUP KRTCAP3 L3MBTL2 LRRC39 MCM6 MDM4 METTL27 MICA MRPL14 MRPL21 NAGA NBR1 NDUFAF8 NINL NRBP1 NSMCE4A NT5C3B P3H4 PEX12 PHETA2 PIK3C2B PLCL1 POC1B PPM1G PROC PRPF6 RFTN2 RPL14 RPP21 RPS25 RPS5 RTCA SAMD10 SDCBP2 SERTAD4 SETD4 SKA2 SLC35A3 SLC37A4 SLC38A10 SLC39A6 SLC4A11 SLC5A6 SLC60A2 SMDT1 SNX17 SREBF2 SUN2 TMEM106A TMEM63B TOMM22 TPM1 TRAF3IP2 TRAPPC4 TRIM26 TTC32 TTLL10 UFSP2 VAT1 WBP2NL XXYLT1 ZFAND5 ZNF337 ZNF385C ZNF619

Column: 13073_2020_Article_788.nxml--Nearest_PCG
Caption: in vitro screens. We identified 4 Wnt-regulated lncRNA loci as hits in both screens, 2**1**  Wnt-regulated lncRNAs that affect HPAF-II cell growth in vivo and in vitroGINS3ARL4DSCDMYCKIAA1919XXYLT1RIN2SIPA1L1B4GALT6NOTCH2ARL8BCTNSTMEM161BKRT23ABHD11ZNF512BTBC1D7DEPDC1DIS3LTUFT1TFAP4NDUFV1ASXL1SLC2A9SH3BP5DUSP8ID2NSL1ZFYVE16CTTNLGALSLRNMTDHRS4L2DMTF1
Genes (34): ABHD11 ARL4D ARL8B ASXL1 B4GALT6 CTNS CTTN DEPDC1 DHRS4L2 DIS3L DMTF1 DUSP8 GINS3 ID2 KRT23 LGALSL MYC NDUFV1 NOTCH2 NSL1 RIN2 RNMT SCD SH3BP5 SIPA1L1 SLC2A9 SLC60A2 TBC1D7 TFAP4 TMEM161B TUFT1 XXYLT1 ZFYVE16 ZNF512B
